Paper: PMC12532041 (part 6 of 7)
Source: Rummagene, which extracts columns of genes from supplementary tables. Genes are given as human symbols even where the study used another organism, and not in the table's order.

Column: NIHMS2113445-supplement-9.xlsx-Table_S13_Aging-Unnamed_27
Genes (1493): PLAUR, USP51, BAG6, ZSCAN29, PLCE1, MDP1, CLEC4C, DCPS, SIGLEC14, ENOPH1, FHL1, ZNG1B, KDM5C, SMARCE1, ZNF721, TMCO4, RNFT1, ING5, NKAPD1, LKAAEAR1, SLC25A1, KCNJ3, KLHL35, TLK2, CDK12, WDR12, ARMC5, HMGA1, TP53I3, SNIP1, ABLIM1, MLH3, GPR137, MAP7, ARL1, MAP4K4, TOM1, KBTBD11, RRAGC, GSDMD, NECTIN1, SAPCD1, PRPF40A, ZC2HC1A, PLXNC1, CELSR2, HAX1, HYAL2, SHFL, TRIM52, KDSR, NANOS1, VCAN, LPP, ZNF213, FN3KRP, RPS6KA6, DERL3, KCNE5, ALDH18A1, THOC2, EFCC1, LMO2, ARFGAP1, POLR2J, BCL2L1, AP3B1, DNAAF4, NCF1, PGLS, SPIB, PRG2, DEPDC5, TUBB, TXNL4B, IKZF2, SAMHD1, DHX36, TLE4, ACTR8, ZNF570, LPAR4, ETHE1, ZNF512B, GAPT, CDKAL1, ANAPC13, HACL2, TRMU, ZNF280D, ARL8A, GTPBP4, STIM1, ZBTB35, BCAS3, ARL8B, JOSD2, RGS18, AGPS, PEX19, NDUFS7, IFT88, HMBS, CD24, INPP5F, BRD1, NGFR, PKIB, FOXO1, TRIM21, CNTLN, WASHC1, GCSH, ZNF503, PGAP4, STYXL1, KMT2C, BMAL2, FAN1, PDIK1L, HARS2, E2F4, ZNF287, SPTSSA, C20orf203, TANGO2, C8orf88, TAF8, ADISSP, DEGS2, IPPK, WASHC5, BOP1, PSMD9, HNRNPUL2, HJURP, HERC2, MAD2L1BP, ISG20, TFB1M, EVL, FNDC3A, ITGB5, TMX1, WDR7, USP9X, ZBTB14, OARD1, TWSG1, MBD6, TYW3, GAB3, SH3GL1, HS2ST1, SHPK, C2orf42, KIF21B, C1QTNF3, DHRS3, TAF9B, KIAA0040, COX7B, OGFOD2, PAICS, NDUFAF2, ARMCX4, CD300LF, HEXB, PIGS, EBF1, PPP1R12A, PFAS, LEKR1, APOL6, NFYA, CCNDBP1, RHOC, PSMD3, CTSA, OXSR1, HOMEZ, ZNF493, PIK3AP1, PIK3CG, PSMA2, FCHSD1, KCNN4, TMEM128, GRK3, ZMYM5, C1orf35, VCF1, RABL2B, SERF1A, ZNF606, IGBP1, CHMP1A, HMGA2, ETFA, AGAP2, CTNNB1, SETDB1, ETV6, MAGT1, FGFRL1, CCL3, TCFL5, PNPLA4, CD8B, USP28, DCTN6, CDA, GTPBP6, MICOS10, TAFA2, ANTKMT, LARP4, BECN1, IRF3, TARBP1, CHIC2, BCLAF3, SLC35E2B, PPCS, TUBE1, RUNX1T1, STX17, DERL1, LMOD3, RAB2B, DVL2, DTL, FAM53B, GEMIN8, MBD4, PRDM2, GATC, LBHD1, SETD9, EXOC5, AURKA, BRK1, TBC1D2, SPON2, NANS, NUB1, MGAT5, VDAC1, MYO1E, INSIG2, NFS1, MED18, AP4S1, ATP5F1E, NUDCD3, ZNF7, TMEM141, SAXO6, PA2G4, CFAP68, GVQW3, SLC37A4, CLTB, ZNF333, DGAT1, BCAS4, PDPK1, PHLDA2, PARP10, INTS9, PDIA4, MPC2, RPL29, NEK2, OGFR, MICU3, MICALL1, B4GALT2, CASP1, KRT10, H2AJ, ABHD11, DSN1, PDIA6, MAGED1, UCK1, CYC1, LDAH, NFIL3, PAK3, PDE4B, PPM1G, B3GALNT2, ZBED5, UBXN4, CCAR1, STXBP5, CERCAM, DDA1, RIBC2, RAB10, NTRK1, PF4, CYTL1, FYTTD1, TSPO, TK2, TMEM181, KRABD3, MRPL36, SLC17A5, KHDC1, CBR1, SGMS1, RP9, DCAF11, SS18L1, GPAM, RAB20, ALKBH6, FBXO42, ZNF559, RABEP1, PCNX1, ARK2N, SMIM8, VPS13C, NVL, DNAJC17, H3C2, KIF14, EXT2, ERLIN1, TAGAP, DDOST, CCT8, HDHD2, PTGDR, RAB3GAP1, NAT1, ACADSB, RAB1B, ERGIC2, PPM1H, IL1RN, WIPF3, ARHGAP24, FBXO7, IL13RA1, GPR63, CPNE3, CFAP70, RANBP6, ACTG1, PPP2R3C, CDIPT, ERO1A, ABHD12B, ABCF1, WHR1, IFI44, SDCBP, SF3B2, COG5, DTNB, ROR2, CEP44, DUSP11, ZNF689, SAMD3, ARHGEF39, DAXX, POTEE, AP1G2, USP5, EZH1, METTL21A, LTC4S, KIF16B, ANKLE2, CCDC186, GNAI2, TIMP2, PRR13, ATP2A1, CLEC2B, MYL9, LIMA1, LDLRAD3, SLC2A10, SMARCC2, UQCRH, EMC10, PTDSS1, POLR2A, ATP1A1, AP2S1, ZNF226, COMMD6, GINS1, GCNT2, GATAD2A, RNF103, TRAM1, OAT, PTBP3, CBY1, DPF1, UIMC1, SPOPL, BCL11A, TRUB1, TTLL3, TRIM16, THUMPD2, LY75, SAT1, FUBP3, SAP25, CDK15, NEK1, TAGLN2, CALM2, ZNF267, HOXB6, RBM45, INO80E, REN, BLOC1S5, RPL3L, NRAS, DHX40, DMAC1, STX3, APRT, GADD45A, TOR1AIP2, AP3D1, SLC35B4, PSMG4, CNOT2, ETV5, TMC5, CREBRF, G6PC3, DYNC2I1, FAM117A, PPP2R1A, IGF1R, P2RX7, RIOK1, RALGAPA1, RHBDD1, PYROXD2, VPS52, IL15RA, ATP6V0E2, BCAS2, MRPL52, SENP2, PPP1R8, TMEM70, AK3, FAM161A, CEP85L, BACE2, UACA, PACSIN1, PGAM1, LACTB, TBC1D15, PPP1R11, ANGEL1, XPO6, EIF2B3, KIFAP3, BEX1, RHBDD2, SRP72, PCGF6, WDR11, PPFIA1, ZNF830, BOD1, ERCC2, CCNT1, SLC25A38, CALCRL, NFATC2, PPIF, ALG5, B3GALNT1, ANGPT1, TRPC4AP, UGGT1, SMG1, SEC24C, GRAMD2B, KLC1, SDR42E1, MRPL18, KIF13B, DNTTIP1, NAF1, PGBD1, C3AR1, NMD3, UBXN10, NME4, RXRA, ERCC6L2, SELP, CNDP2, GPAT2, CENPW, SPTAN1, NELFE, TREML2, LGMN, ESYT1, ZNF141, UBE2S, SLC41A3, GADD45B, TMEM234, RNASEH1, SLC75A1, KLHDC3, SNRNP25, DYRK1B, SRPK1, LDLR, PDE5A, FURIN, ARFGAP3, SCLY, INTS13, PTPN18, FEM1B, TIMM17B, DHRS7B, AURKAIP1, ATP2A3, PPM1N, TTC17, FAM120A, JUN, PRSS23, TMEM53, ALG13, CLGN, RASSF4, LYST, STK11, ANKRD36, CMIP, TREM1, PHC2, MITD1, RIF1, RHOH, CSF1R, SLITRK5, TRIO, RAB11B, XPO5, ING2, C6orf132, DHCR24, CEP128, PRPSAP2, TUFM, DNA2, PSMA5, CCDC81, VPS13A, POLK, DOLK, ACLY, BOLA3, FSAF1, MUL1, BABAM1, METTL9, CLIC2, XPA, SLC25A22, ASCL2, MCM2, TSPYL5, FOXK2, PRRC2B, DNAL1, MTMR4, TMEM220, LSP1, BAHCC1, CD302, RBPMS, DHX30, WDR76, GLRX, DNAJC12, PLEKHA4, CEP68, PLPBP, NHLRC3, ARF6, ATXN2, RWDD1, CHST11, C6orf62, R3HCC1, C6orf89, CCZ1, TMEM143, ZBTB24, TAPBPL, POLR1H, BANF1, SCML4, MRPL42, GALNT7, HSPA1A, IFI16, KLHDC4, RFLNB, TMEM14B, NR3C1, LRRFIP1, GGH, MCL1, BZW1, EIF4ENIF1, CDCA7L, NT5M, TOP1, SEC61A2, PTPN11, PPP3CB, FBXW9, MERTK, PRKD3, YBX3, BTG1, MRPS7, CHP1, IL27, LZTFL1, POLB, LHFPL6, NUCKS1, PICALM, GPATCH2L, NFATC1, GPN1, AAMP, TBCEL, RSRC1, KLHL2, DDX42, LRRC57, DEPDC1, KTN1, TRIM2, NUF2, MED30, PDLIM7, MICAL1, C1QB, RPL10A, ALG2, ACP5, YDJC, FADS3, COPRS, ZNF581, TRIOBP, LGALS1, NDUFA10, OTUD7B, NT5C, FBXL5, UCP2, ITGB4, XRRA1, BTG3, SETD6, SUMO4, APOM, CTSH, SH2D4A, RRP7A, CTBP1, PPIA, BATF, UBR4, RNF125, ANKS6, PFDN4, SARS2, DCAF8, METTL14, SIRT1, UROS, B4GALT5, RSU1, ODC1, ICE1, ZNF257, TEDC2, DUSP10, RLN1, SCARB2, POLRMT, PSMC6, ADAM28, INO80, RHOQ, NF1, CD37, RPUSD3, IFIT2, UBE2E3, ZNF182, FOSL1, AIP, FAM227B, CTSV, BAX, TMBIM6, HIKESHI, C19orf25, FBXW8, TOMM5, GADD45GIP1, NUDT19, ANTXR2, C10orf95, MAPDA, HIVEP3, TMEM33, EML2, LRRCC1, TSPAN32, FLII, TCL1A, TBC1D23, IL27RA, SORL1, ARHGAP1, SERTAD2, OGT, RABEP2, DGKA, SKAP2, DPAGT1, RUNX3, GPR180, ZBTB41, LMF1, PTK2, SAMD13, NSFL1C, DENND6B, CUEDC2, DOCK11, LIMS1, SUMO3, NRDE2, BCL9L, ZNF354B, ZMAT5, MCM5, ZFP91, MIS18BP1, SOCS7, ZNF644, LIF, OPTN, MIDN, AKAP7, FOXN2, CAST, SEL1L, RASGRP4, LPIN1, METTL22, LONP2, REC8, ALDH6A1, OSBPL8, ETNK1, RAB32, EHMT2, SACK1D, RNF126, PHF3, IDNK, NLRP3, IDE, MDM4, SYNCRIP, PSAP, TGOLN2, FASTKD1, MTMR10, RALBP1, WDR37, TRPS1, ADNP2, ZNF626, NT5DC2, IP6K2, OPN3, TERF1, SCYL3, RPA1, TUBA1A, PRMT9, ZNF253, BLOC1S3, MYH9, FKBP11, NAGLU, SYNGR1, ZFPM1, EGR1, RPS6, DIS3, SRRM2, GATD1, FUNDC2, FARS2, NMI, NPM1, MRPL1, IK, REEP5, LMO4, SAMSN1, ARL15, PBRM1, TAP1, KATNAL1, CARHSP1, MRFAP1L1, KCNAB3, USF3, SLC22A10, IFT140, SAP30BP, NDUFA3, CNOT10, SELENOW, COPS9, ITPR1, PDZD11, ICAM5, MLST8, FKBP2, CHID1, ZFAND6, MAGEH1, GLDC, CPNE2, ACTR10, PODXL2, AGPAT1, TASOR, GZMK, MAP3K2, PRPF19, ENOX2, TTLL7, PIR, SAYSD1, IRAG2, TYK2, BCAT2, ANAPC16, PRR3, ZNF672, TMEM71, HNRNPUL1, WBP11, GPCPD1, MAIP1, WASHC3, STT3B, PTPN6, KLHL20, PRH1, UTP20, MCCC2, TLE5, LIN54, NCK2, EMC6, XPOT, ZNF521, HMGXB4, AP4B1, RAB2A, TMEM52, HNRNPA1L2, SMC2, DHX29, H2AZ1, GTF3C1, PLRG1, CANX, TEP1, TMSB15A, NCOA3, TBCK, TMED4, KRIT1, FOXJ3, ARMCX1, RBPMS2, THBD, BCORL1, COX6A1, DYRK4, UPF3A, BTBD2, MAF1, GYPC, APOO, MAST1, POMC, ITPKB, SMNDC1, VPS37C, TBL2, HOXA9, KLC4, EHD1, ITFG1, MRPL17, TNFRSF14, TSG101, CRHBP, ALG11, NUDT9, SHD, MRPL32, PLCB4, DONSON, HIPK3, VPS16, EPS15, HDAC10, TRAPPC13, CCDC124, ATF4, ZC3H6, PPP1R3D, KCTD1, SVOPL, DOCK2, ADCK1, EIF6, TMEM182, TOR3A, HRAS, SLC39A1, GFPT1, SGTB, ATP5MF, ATP13A1, OSM, BBS7, DNAJC11, UBXN11, PRDM1, THOC3, KRT86, ACTL6A, HDC, CPM, NCF2, SLC35A4, KIAA1143, SLC7A1, RPLP0, TCP11L1, ERN2, FAM111A, FOXP3, FABP5, MYH11, GRSF1, BFSP2, LMBR1L, OSGEP, PTPN20, ZNF583, CYB5R4, SPTY2D1, MGME1, RAP2B, DIPK2A, CYB561, KCTD20, METTL17, ZNF839, PIF1, NXPE3, CCT7, EIF5A2, SLC38A5, ING3, IAH1, ECHDC2, VNN1, HBD, PPP4R2, ATAD3A, SLC27A2, ZNF580, KDM3A, SELENOH, NUDT14, PIAS3, CFAP36, ADAMTS10, SCMH1, C17orf67, ATG4C, SETMAR, FASTKD3, AGAP3, HDGF, PLCG2, CSAD, KCTD3, ANKRD44, NDC1, PIEZO2, JOSD1, CPQ, NIBAN3, PHB2, ECI2, RBMX, HEBP1, FAM178B, OSBP, KRT18, PRMT6, MYCBP2, TRAF3IP3, ATP6V0D1, GABRG1, TOB2, EYA3, LETMD1, ZNF45, RBL1, MAPRE1, CWF19L1, DGKG, HEBP2, CNBP, TAF3, MNS1, SLC5A6, NUBP1, CD72, RAB1A, GGA1, ANKRD35, HSD17B10, LMAN2, RBM26, ZNF624, TTC19, SEC61B, MMRN1, ZNF595, FAM32A, STX4, CD300C, NFXL1, THBS1, STAG2, STK17A, COPE, MLLT3, EXOG, APMAP, COA4, MYB, C3orf80, HMBOX1, NBEAL2, NDUFB6, ANXA6, SLX9, CDH26, NBR1, PARP15, RCN1, SLC10A5, HEXA, C20orf96, DNAAF10, UQCR11, RWDD4, ARHGAP45, NCAPD2, YES1, ATP5MC1, HDAC8, RAPGEF2, DEPP1, SUPV3L1, ZNF354C, KIF27, PDCD2L, MTA1, DVL1, SVBP, SLAIN2, ENY2, TECPR2, ATP5PF, ODF2L, AP4M1, STMN3, IGFBP2, RNF170, LIG4, NEURL1B, PLA2G12A, RBCK1, ACTR2, VCPKMT, LAIR1, PAX5, ANKRD9, ZNF143, JUNB, ZNF852, MCEMP1, WASHC4, PLB1, RBBP9, CARS2, COL24A1, CCDC174, DYNLL2, CCDC146, TGFBI, MCTP1, RNF141, RHOF, WDCP, CYCS, SARNP, FZD6, MLLT10, GPLD1, CRMP1, VRK3, PSTPIP2, TOPORS, ODF2, TSR1, SPDL1, LILRA1, WDR3, REV1, NDUFC2, NTHL1, IMPDH1, ADAMTS14, ERG, RPAP3, NUSAP1, RBM8A, DES, EIF3K, HAUS1, CNOT7, ATP1B1, LASP1, AMPD2, TMPO, HSD17B7, ING1, WDR1, IFRD1, HPSE2, CEP120, RGS2, ICAM3, IL12RB2, NOP53, SRM, CTNND1, TRMT61B, FILIP1L, POU2AF1, BMPR2, PRPF38A, MDN1, SWT1, PSAT1, E2F2, A1BG, DNAJC8, ZKSCAN4, ABCG1, RREB1, MPDU1, RASD1, EFTUD2, NEIL1, DCAF12, H3-3B, SART3, FZD1, NOC4L, PPIB, CEBPA, CRK, NSMF, BMERB1, PEX7, NDUFA5, PUSL1, LRRC75A, BRIX1, ADA, PLEKHG4B, MEX3A, TMUB1, RBM4B, IPO5, ZNF799, SH3GLB2, ADRM1, UMODL1, ZNF593, HNRNPC, PGBD4, FUS, TRAPPC6A, SLC25A51, TOE1, FAS, SPTLC2, TRIM41, TUBB4B, RILPL2, CD99, RGS16, QTRT1, IQCN, ATG3, APP, RBL2, CNOT1, SNAPC2, MRPL48, NPEPL1, AGRP, FTL, ERLEC1, ATP6AP2, VAV1, GMPR2, GRPEL2, RNF182, ABCA5, SIGMAR1, SLC25A32, PDCD6IP, CEP126, TRMT2B, S100A11, HLCS, GNA15, C12orf60, TNNT3, ECHS1, DIAPH2, SRSF4, RPGR, AXL, LIG3, BMP2K, MYO1G, SP1, PRKAR2B, MPHOSPH6, UQCC4, MTMR6, CREM, RCBTB2, PGM2, TTLL5, TNS3, MICAL3, ZMYM6, POLR3K, DRAXIN, KIF22, KIF15, SESN3, FAM50A, USP37, OAZ1, PPID, GTF3A, INPP4A, CHCHD2, SH2D2A, AK4, SCYL1, ZNF99, RETREG2, MRPL3, RASA2, C2, MRPL30, CNFN, B4GALT1, CDK13, AP1M1, SOD2, ARL3, LRP10, NEDD4, LONRF1, SUV39H2, NPY, ZNF562, GNG5, ZNF600, CYLD, ZNF273, DDX50, TCEAL8, CENPP, SIRAL2, TFR2, MTHFR, SCAP, PTPN9, PIGZ, MCM6, FAM185A, CLDND1, CLC, ZNF292, DBNL, ZNF358, BST2, NONO, TRPT1, ATP2B1, USP15, HBEGF, RPS21, HDDC3, TAF11, SAMD9, EHD2, AKAP12, UBOX5, VAMP5, TRIM47, HPS3, NUDT10, IFT57, FAM114A1, ANKS1A, SYNRG, MIB1, SLC40A1, KCNK6, MAT2B, MRPS30, MDK, FBXL3, RNF212, DDX21, BTF3, LUC7L2, TMEM263, TRO, MBD2, ATIC, STMN2, PPT2, TSPAN15, PQBP1, SBF2, CCDC120, PAF1, PDXDC1, CHCHD10, DSTYK, WDHD1, RBM22, WDR20, BRI3, PRKCD, ANKRD50, COX18, SPA17, RNPC3, NAV1, PACRGL, F2R, CREB3L4, ZIK1, SLC2A4RG, TTBK2, RPUSD2, HNRNPA2B1, TANC2, RBM41, H1-3, PYCR1, RABL3, TGFB1, CALHM2, RIGI, XPNPEP1, TMEM223, DHTKD1, KIF18A, CACUL1, EPM2A, SFPQ, MAGED2, PLSCR1, VPS41, NBN, GMPR, GAR1, FGF7, HAUS8, KCTD9, SCAF8, S100A9, ACOX1, BTN3A2, PGRMC1, ERH, CCNT2, BAD, PRELID2, CSTB, OSER1, C1orf52, RBM11, GOLIM4, NBL1, KLF1, BCL2, ATE1, ZFHX3, RHOB, TCF3, EREG, LRRC8C, RAD51D, FBXO28, EMP1, MRPL14, PRPS2, GNA13, PPL, SYCE2, STXBP2, YARS2, GOLM1, PATL2, TPI1, RBM10, RHD, DCTN2, TEX264, ACTB, ZNF765, ERCC4, CLPX

Column: NIHMS2113445-supplement-9.xlsx-Table_S13_Aging-Unnamed_33
Genes (2023): SERBP1, ABAT, GTF2H5, DNAJC11, TNFRSF17, CSRP1, LMNB2, DERL1, SPC25, GSKIP, MRFAP1L1, BSPRY, PUF60, HMG20A, FNDC3A, CEP170, PIP4K2B, ZBTB32, CETN3, UBAP1, PEX10, NPTX2, INTS7, RBM39, CCDC6, POMT1, HNRNPA1L2, TYMP, ACTR2, RNF146, HES1, INSIG2, SETD9, RBM38, RASSF6, MS4A7, EPB41L2, ZBTB16, ABHD18, NUDT16, ALAS2, ZNF462, DYNC1H1, C2CD2, AGAP4, PDLIM1, SLC35B4, AGPAT3, SLC12A6, NUDT12, KYNU, VMO1, FILIP1L, LRWD1, SLC7A6OS, GFER, BEST1, MAD2L2, ZBTB8A, TUBB2A, STK26, ISYNA1, CAPN7, CNNM3, DUSP1, ARL4D, TUBA1C, RGCC, SLC35A1, ANKRD54, CCDC28B, MAN2B1, CNST, HEXIM1, RNF130, RBM44, PFKFB2, ZNF583, BAX, CNIH4, DDIT3, ACIN1, TTYH3, PDRG1, ANKRD6, ZNF398, RNASET2, MARK3, GBGT1, UGGT2, CTPS1, MTX1, LSM2, GUCD1, EPCAM, DNAL4, ZNF215, SPCS3, CA1, RBM14, PSMB4, UBALD2, CDC26, CLK3, DTNBP1, ZNF277, FLNB, CKAP4, NDUFA8, CD53, PRC1, AIP, BIRC6, KCTD7, SPINT1, MOV10, LRRC23, SAXO6, FANCE, HDAC8, RBBP5, EAPP, ANPEP, UBXN10, ACSS1, SREBF1, EIF4E3, HID1, MDH1B, TTF2, ACSF3, IMPACT, ERCC1, COXFA4, NEIL3, POLR2J, RRAGB, BORCS7, FEM1B, PRICKLE3, NOL9, TSC22D4, DDX21, UFM1, TRIM41, MYL4, PPIG, H1-5, HSD17B11, SLC7A11, ZDHHC6, ZNF550, TCF3, TCAF1, FGFBP3, UBXN4, ACTR6, NCF1, PRKAB2, LNP1, NDUFA9, HEATR5B, KDELR3, DHRS3, SAMSN1, YIF1B, PROSER1, CCR1, GPHRA, ABCC10, MAFB, RBP7, NINJ2, PPCS, SELPLG, SEC23A, SH3BP5, MND1, PPP1R18, FPR2, MIB1, A4GALT, TMOD1, PDLIM5, SERINC2, PUS7, POP4, GRPEL1, COX7A2L, DRC9, ELANE, SRSF5, BLZF1, SRM, DDX39B, UBE2L3, CLNK, KCTD15, MRPS18A, CD58, VTI1A, BROX, LETMD1, GRIPAP1, TBC1D31, RAB14, IFIT1B, HHAT, IARS1, LMNA, ZNF791, CRTAM, TOP1MT, ZNF85, RAB3IL1, ALYREF, PPIH, ATR, FCRL2, ADGRE1, MAFG, ZNF302, CYTIP, RPF2, EIF3L, RPL7L1, SEC24A, DPY30, MAP1S, ZNF366, PLEKHA8, SP4, ASCC1, KDELR2, TLE4, PPAN, SYNJ1, SPAG9, ALKBH3, C9orf43, C2, CCDC102B, PCSK7, FAM216A, NR1D2, CIITA, PTGER2, RBMXL1, SLC25A32, POLRMT, VSTM1, ZBTB1, NCAM1, NGLY1, GMPR2, PMS2, BTG2, PRPF31, MYD88, POLE4, LRIG1, EIF4E2, KDM1A, QPCT, SLF1, CRPPA, MED17, ABCA1, TEAD4, ZNF100, ZNF90, SRSF6, CBFB, CA3, LARP1B, RPS6KA3, SUV39H1, CCDC42, MAP3K7, GNG7, H4C3, ATF7IP2, CDCA2, MAP2K4, SLFN5, SCAI, FAM53A, PYGL, HILPDA, DTYMK, PSMB7, RAB8A, EFHC1, BAIAP2, RNF167, ANKRD17, SYTL4, TRIM46, SLC35A2, RNF34, MAN2C1, MOB1A, PHYHD1, DUSP5, POP1, NUDT16L1, CLEC11A, MED10, KHDC1L, CAPG, CD59, GART, ERCC5, MCUR1, BBC3, MAPRE2, ZNF33A, FIGN, TRAF4, TRMT2B, YTHDC1, CHUK, JSRP1, PRADC1, POLR2J2, RPS6, DNASE1L3, CD109, NOP10, LCA5, MRPL17, C2orf69, RINL, B3GLCT, ADAM8, SAMM50, ABCB7, UBE2V1, SLC16A3, TAF1C, SLC2A6, ZNF577, PER2, TST, GNPTAB, NFE2L1, EHMT1, ACY3, ODF2, CDC42EP3, DERL2, CHTF8, ANP32A, MIB2, GATA3, CLEC9A, CD9, SLC43A1, NIBAN3, CCNA2, CUL2, JAK3, TYW5, INCENP, TAX1BP1, ACAT2, BRD3, BRD4, NSUN6, DDX10, GAMT, CKAP2, FST, ACTL6A, TIPIN, SPPL3, TMEM70, EFTUD2, UBE2I, GHDC, LRRC8C, SLC38A6, H4C4, CEP85L, TMSB15A, AKAP12, LAT, LRRC8B, TMEM170A, C20orf96, MARVELD1, ZSCAN26, NHSL3, AKAP5, DTWD2, TAF11, VWDE, ANP32B, MAT2B, WDR47, NDN, BAHCC1, FGD5, UBASH3A, RBM48, TFCP2, NENF, NELFCD, ARFGAP1, YOD1, TEX9, REEP3, NT5C2, HARS2, MRTO4, RBM7, ZNF502, TMEM126A, AP2S1, SORT1, DCAF17, TSG101, DCTN2, ZBTB3, NMRK1, GPR21, STX2, APH1A, NCAPD2, CLYBL, ATPAF1, SLC36A4, RTN1, MPHOSPH6, TREM1, FN3KRP, FLT3, KIFC1, ARMCX5, ATP6V0A2, PDE4B, USP51, KAT8, RBFA, TXNDC15, PDIA3, C1orf50, NIT2, SLC19A2, TNFRSF25, DDX50, GSDMD, FBXL15, MICOS10, SNTA1, MOB1B, DIAPH2, CTTN, FCGR2A, LRRC8D, ADAP1, H2AX, CDCA4, IKZF3, KLC1, PDE7A, TNFRSF10A, MINK1, CLK2, MIS18A, DDX39A, CLEC4C, EOLA2, ACADS, QDPR, TSPYL4, ABCG1, VPREB3, CEP20, TRIM16, GSTZ1, ABTB3, TM2D2, ZNF707, CTSH, SH2D2A, H2AC11, CPEB3, ARL6IP5, ATP2B1, NUSAP1, MAP3K8, ZNF771, TIFA, DPH5, TRA2B, DUSP12, GALNT11, ITGA8, ZNF12, CCNT1, SPHK1, MTBP, DICER1, CANT1, UBR5, LSG1, RNF157, E2F3, CLIC1, CCSAP, HACD2, BMP2K, RANBP9, MAP3K2, B2M, S100A6, UIMC1, FCRL5, NEK4, ULK3, KCNE3, RNF216, ZBTB44, TMEM87B, ANAPC13, MAGED2, NOSIP, ASH2L, MLLT11, RESF1, SPDL1, KBTBD11, NUCB1, DUSP7, ISCU, NRXN2, MRPL41, CKB, TBC1D15, RHOA, LGALS9, EFNB2, ZNF688, VCL, MRPL27, LRRC75B, ATL3, MXD4, SPECC1L, PPIF, NQO2, DNAJB2, GOLGA6L9, GSTCD, MLC1, SMG7, GCNT4, MED4, RIOK2, NUDT21, PLK1, TMEM67, GMNN, KRI1, KDM3A, LRPPRC, LZTFL1, TMEM182, SNX13, TM9SF4, TMEM161A, CD300LB, RIMOC1, CEP126, RALA, POLR2L, TPGS2, SBK1, RABAC1, CCDC174, ANKHD1, LDLRAD2, THAP5, TAF1, TRIM28, PPP2R5C, L3MBTL3, RPS21, SLC2A10, RHD, MAPKAPK3, YY2, CCDC183, WDR45, TPD52, ISG15, HAT1, SYCE2, TPI1, ATAD5, USPL1, RNF14, CBX2, LILRA6, NPAT, CDKN3, DSCC1, UNG, TESK1, KMT5A, MTNAP1, CD164, EIF3B, EBP, CSE1L, CCAR2, GOLGA7, MAOA, SEL1L, CFAP97, USP15, GJB7, SLC35C1, GATAD1, IRF8, CTSL, ALDH2, SMAD4, FRMD4B, CCNH, SNRPF, PSMD10, BACH1, RRAGA, SLC22A16, TMEM45A, BTBD10, CYBA, IFT140, PDLIM2, RAP1GAP2, CERT1, CDK1, LCLAT1, TUSC2, MID1IP1, HOMER1, RB1CC1, ZBTB7A, ACP3, SLC4A1AP, CYTH4, NOP14, CDK10, PPM1J, PHF1, NMNAT1, FSAF1, UBP1, FMR1, IFNAR1, FUT8, COQ9, DIMT1, PLK3, CLDN15, TMEM43, SFT2D2, BCR, GSTM4, CUTC, APEH, LMAN2L, ZNF599, APOBEC3A, MOB3A, METTL18, THUMPD1, PLD6, L2HGDH, TCF12, MRPS24, CWF19L1, FKBP1A, HM13, FBXO25, FBXO4, PNPLA4, METTL2A, LGMN, SLC20A2, GNPDA1, COG1, DECR2, ANAPC5, GTF3A, AP1S2, DDX17, PMPCB, DCLRE1C, SF3B3, FLNA, XTBD1, CSF3R, DST, ZNF626, BRCA2, H2AC21, RPAP2, KLHL27, FAM43A, ANKFY1, HPS1, NDC80, ZNF608, SERPINH1, MARK2, BCAS1, SLC39A7, GLUD1, ENO3, LLGL2, PUS7L, USP34, STIM1, ERI3, RBPJ, ARSD, MARCKS, EEF1A1, NKAPL, TBC1D2B, TRIM56, ZNHIT6, HDAC2, TMEM9, CUL1, ZNF404, C1orf159, SPTY2D1, AQP3, CABIN1, WAS, PKIB, CACNA1F, USP16, ARHGDIA, EP400, GTF3C1, RFC2, BCL7B, MAP7D2, CORO1C, MTM1, RPL13, STMN2, STAC3, CAPN1, RRM2B, SMC4, STAT6, PTK2B, SMAD1, STK11IP, ZNF708, PRPSAP1, TMEM165, R3HDM2, NFYA, PKN1, ARFRP1, SNX2, TARBP2, MRPS7, ULK1, STX8, LSM8, FLVCR1, KHDRBS1, ERAP1, GNAI2, PDGFC, H2BC3, SMIM15, DOCK5, PSMC2, RABL3, RP9, SLC4A4, SLC9A7, CLDND1, FANCA, SIRPB1, TRMT44, BBLN, ANO10, UBA5, NEK2, PPP6R1, SPNS3, SMARCA4, GLOD4, GDAP2, SAFB, KRT86, ZNF217, TMEM258, CDKN2AIP, BLVRB, IL40, HDAC7, TYW3, DENND4C, IQSEC3, LYPD6B, SLC30A9, GAS2L3, PTGDR2, BDP1, MEAF6, EFCAB11, ETV2, FKBP3, DIPK1B, CTSD, NUDT9, LCOR, AVP, RPS15A, STAR, HS3ST1, GUF1, NXF1, RHAG, PDSS2, H1-4, CTSV, APOC1, BCL11A, RSRP1, ZNF518A, GSTM3, UBE2F, EHD1, FADS3, ANGPT2, SNX8, IGF2R, PGGT1B, MED8, WDR13, NSUN4, ST6GALNAC6, ZSCAN31, PRSS23, DYNLT1, SERPING1, YBX2, MGMT, NEURL1, AGPAT4, VDAC3, TMEM179B, PIGBOS1, ETF1, KCNMB3, MDM4, NCOA3, FBP1, PBX1, SQSTM1, QSOX1, GINM1, THNSL2, ORC1, MRM1, SOS2, PGRMC2, ADAR, SSRP1, JMJD1C, TDRD3, ABL2, MRPL22, PEX16, HDDC3, MRPL30, FKBP4, DYNC1I2, KCTD3, CPEB2, CCZ1, CTSZ, CLEC4D, PLEKHB1, KATNA1, ZDHHC3, GPANK1, CHEK1, ELN, EPAS1, AGPAT1, ZFC3H1, CHID1, ZNF511, STYXL1, PDZK1IP1, SEC11A, BKGD, ODAD1, ABCB8, ZNF318, CD69, SH3RF1, GZMB, CTNS, CHCHD7, LAMP5, COA1, FHL1, DNAJC17, NCS1, DNAJC9, DPY19L4, CWC25, TMEM94, SCYL3, SRGAP2, PLAC8, ICMT, ANKRD39, NOP58, SLFN11, S100A11, XPO1, SUV39H2, RPP30, SGSM2, THAP1, RCE1, PDCL3, TDRKH, SLCO4A1, RPUSD4, ITM2C, BCLAF1, ITM2A, PLD4, SLC44A4, PPP3CA, UAP1, ZRANB1, NFKBID, DNMT1, AKR1E2, BCAT1, OS9, DEDD2, MTAP, ADM2, NTAN1, PPP2CA, RPP38, HMGXB4, VEGFB, BTN3A2, ARHGDIB, ATP1A3, FPGT, MMS22L, TCEAL5, NKTR, CIB1, ACAP2, RBIS, RBM18, RNF13, CACYBP, HIF1A, KLF15, SEMA6C, TIMM8B, PSMD6, TADA3, METAP1D, RAB3IP, FKBP1B, TMEM201, PLEKHG4, SUCLG2, NUDC, UHRF1, TCF25, OGFR, CYB5R5, THOC2, DYNLRB2, BRMS1, KICS2, COG2, ZNF91, DNAJC4, PPP1R9A, CDC6, NUFIP2, RAP1A, TP53I3, LIN7A, TBC1D16, CCNI, TMEM39A, SMKR1, SCAMP5, SBNO1, NFIA, H2BC13, TMEM42, CDC42, CDC50A, TMEM223, CDC37L1, AMN1, RAB27B, COMMD7, CFH, CNOT1, ZNF250, AIG1, ACP5, FAM13A, ATF6, PPDPF, CYSTM1, SZT2, XRN1, MSRB1, SNRPA1, MAD1L1, KLHL28, PIK3C2B, MOK, MORC2, CDIP1, SLC9A9, PHF21A, PABPC1L, IKBKB, SHISA5, GGCT, ZNF830, TLR2, KCTD9, SEC14L2, PSMB8, ZNF544, PNPLA1, CTSW, MIER2, MORF4L2, TADA2B, NFKBIZ, AP1M1, CHN1, ARF4, LRP1, RALGPS2, MRPL48, CLCN4, KLHL21, CAMK1D, ERGIC1, P4HB, APOM, BTF3L4, ERN2, MTDH, ANKMY2, ACSL3, CD160, SESN3, TARS3, NFE2L3, FPR1, VMA22, SLC16A4, RGS2, PYHIN1, GORASP2, H3C2, LIN37, RHOBTB3, NUDCD2, RCC2, HGF, GLT8D1, TMEM176B, RADX, ZNF524, IFTAP, MAN1A2, MESP1, CLEC2D, RPGRIP1L, AMFR, CACNB3, RCBTB2, MSH2, DENND5B, MUL1, EXOC1, B4GALT5, CPLX1, CLEC10A, RPS3A, BDH2, PARVB, IL12RB2, ANKAR, HCAR3, FAM8A1, LPIN2, LIN7C, RPA2, TOM1, PALLD, SANBR, PMF1, BCO2, ATXN10, GNS, FAM81B, PLXND1, COMMD3, NPY, H4C11, GRTP1, TSSK3, ZNF669, ZNF658, CD82, GALNT10, H2AC8, FHOD1, IL2RG, CCNG2, DPP6, ZBTB49, FOSL2, CCNA1, NPC2, DMAC2L, PIGP, ZNF875, ZNF518B, ERCC4, PAIP1, CTNNBIP1, PDCL, IGSF8, BCAS3, TMEM176A, ESF1, DDIT4, TMTC3, PAG1, TCEANC2, AEBP1, ESPL1, KHNYN, AIFM1, GOLGA8R, AZU1, FCER1G, STAU1, TMCC3, ZSCAN2, ST8SIA6, PTGDR, HSP90B1, HSPA9, ITPKB, BLOC1S1, IGSF10, POC5, SSH2, ZMAT5, EXOC4, GGNBP2, PGM2, CCT2, CLEC12A, MRPS26, PFKP, ZNG1A, HROB, GPATCH2, TSLIG3A, DOCK6, BPTF, RRM1, SIGMAR1, ILF2, GLRX3, VCPIP1, SPIB, FRS2, ZNF276, CCT3, RPL14, TES, KTN1, PFKM, UVRAG, SEC14L1, RBMS1, S100A3, SPRYD4, PPL, ATXN2, THADA, DBT, CMTR1, SUPT20H, HACD4, H2BC21, MARVELD2, JDP2, PTP4A1, CERK, PAPOLA, DOCK10, NSUN7, RRP1B, SCD5, ARMCX6, CIDEB, GRB2, FH, CCDC30, B9D1, FPGS, DYTN, LIAS, SDCCAG8, ZIK1, CCDC144A, MYB, PDCD6IP, SLC25A37, PGS1, TMEM53, WDR35, ANGPTL6, LPAR5, DAPK1, CD4, ZG16B, TLN1, RAB5B, TAMM41, MACROD1, EPOR, FGF16, RAMP1, CD8A, STARD7, APEX2, FTL, DDX19A, FASTKD4, ATG13, ATP6V1D, DHRS1, UPK3A, CXXC5, CLK1, FAM204A, ARSK, ECT2, UTP23, PHEX, CISD3, SSR4, CPEB4, EXPH5, BAMBI, CYB5R1, CDADC1, GK, CAPRIN1, FADS1, ADCK2, VDR, MTFR1L, ZNF883, PPP3CC, ELK1, WDR25, GPC6, RAB11FIP1, RBM17, PHIP, COG8, TMEM87A, EXOC5, ELK4, IMPA1, CCDC51, LATS1, DNMT3A, STK17A, AKTIP, KIF9, LILRA5, HBP1, SELP, MIEN1, RECQL4, SPATA20, RAB22A, GGH, PTPN9, CCR6, AUH, ADISSP, CAMKK1, EPM2AIP1, PHACTR2, SRSF7, EDF1, CDC42BPA, ZNF226, USP2, ZNF317, TMEM248, ANKS1A, CASZ1, SIVA1, RAB11FIP3, TSC22D1, SART1, KCNE5, MUC1, SENP5, NOC3L, SLA2, PGK1, ZNF267, STEEP1, CARHSP1, GAD1, ALKBH1, NMNAT3, MECR, ALAS1, TMC6, HAUS1, SACK1D, S1PR4, ESRRA, SSPN, EI24, HCK, SKIC2, TAF1D, HAGH, CDCA5, MYSM1, CLCN5, TSHZ1, ICAM2, UBE2A, SLC25A6, NAP1L2, GPCPD1, NR3C1, MYO10, PPIL3, ANKRD12, EZR, MSRB2, BEND4, NUP35, CARD8, PROM1, AARS1, RNF7, DUS1L, OSCAR, ZNF154, ZNF397, SLC8B1, RRP1, ITM2B, SLC25A39, SLC45A3, TFEC, PIH1D2, FOXRED1, CD40, FIBP, GCSAM, ZNF691, SKAP1, ZFX, RNF213, CDK11A, PIGT, CH25H, HNRNPA1, C1D, MS4A4A, UQCRQ, MED30, RAB12, BTBD19, SIRAL2, CNIH1, DOCK2, TNS1, KANK1, TPM3, GPR82, UGT2B11, TAF2, VKORC1, CD22, FRAT1, RPL13A, PLBD1, PHKB, TCEAL2, NME7, FANCF, ACSF2, FCER2, TMEM259, P4HA2, CLN5, ZBTB35, GMPPA, KBTBD8, CHMP4A, CFL2, PRPSAP2, TNFRSF13C, GALC, PINK1, MAP7D1, RNF141, ASAH1, RNF26, TRIP13, LGALSL, B3GALNT2, MSN, OCEL1, EVI2B, CAT, PGM2L1, PRRG4, MPHOSPH10, VANGL1, C19orf47, GPRASP1, TBP, DCUN1D5, SNX10, TMEM140, GPATCH8, SNW1, ABCA5, OSBPL10, PTRHD1, CDC27, ERC1, IVD, EIF5A, COX7A2, NHLH1, PCLO, STX11, USP37, SLC25A40, PPP2R3B, IL15, PNN, SMPD1, SLU7, GTSF1, ALG3, MRPS31, HINFP, EOLA1, TIMM23B, VAPB, FAM120C, TMEM8B, GRM6, SAC3D1, ZNF670, RC3H2, FLAD1, SEC14L4, CYSLTR2, CNNM1, AP2A1, UQCC2, SIRT6, GAL, GNE, GPD2, TINF2, WDR1, PI4KA, UBE2H, EIF3K, ANKRD18A, SCN9A, PRDX2, SFT2D3, HCLS1, SPG7, DDX1, ZNF430, ADGRA3, CCDC167, PSMG2, GALM, PSPH, TMEM263, PRKCD, MVP, HMCES, KRAS, CAPN15, CRISPLD2, MAD2L1, HNRNPL, MACC1, CYP27B1, PNRC1, ZC3H12D, MRPL52, MCM3AP, ZMYND10, NRTN, LURAP1, LST1, AHCYL1, SNX30, ZNF101, SERTAD1, OMA1, HOOK1, NANS, MRPS6, ZNF619, HOMER3, FAM227B, LRCH1, APH1B, WBP2, YPEL2, NAPRT, TMEM234, KIAA1586, EMC1, ZNF557, PTDSS1, FCHO1, DLL1, RBM45, PIGG, DDX24, NOL10, ANKRD50, CREBL2, MTFR2, ZNF124, KRCC1, ARL14EP, PTGER4, ZCCHC3, PPP2R2A, STARD10, EDA, ZNF429, IFT25, EIF2D, MRPL4, CPNE7, BAZ1A, CSNK1G3, CNPY2, ELOF1, TRIM21, FFAR2, CTSC, SLC9D1, PRSS57, CHMP1B, ZNF682, PXMP4, KEL, CARD16, PLAGL1, CHCHD6, PTPRN2, ZNF492, WDR19, NR1H2, DHRS4L2, GABPA, GLMN, CLHC1, PLEKHJ1, CRMP1, EPS15L1, SRD5A3, ZFP36L1, PTPN11, PRRG2, SHPK, MED25, H1-3, KMT2A, STEAP4, HSPA2, RAD54L2, KLF9, BIRC2, MON2, PFDN4, BRWD3, DACH1, CCN2, LRRC56, FERMT3, KLHL6, BATF, CAPZA2, PDXK, TXNRD2, GEMIN4, ZNF567, USP10, PSMC3, SLC33A2, MEAK7, GSK3B, CPXM1, ACTR3C, CNRIP1, MPHOSPH9, IQCK, CASP4, SLC38A2, H1-1, OSCP1, CORO7, WRAP53, BUD31, PACRGL, ZNF500, AHCY, PIGV, USP38, HSPA13, SLC12A2, GRIK5, MPV17, LRCH4, NABP1, LRRC37A2, SLC43A2, NUDT7, CD320, DGCR2, KAT2A, RBM41, COPS7A, SH3GLB1, PPIL2, STMN1, MITF, CCR9, MFN1, STRADB, LRRC69, FES, HECA, AMDHD2, TNFSF13, TAF4, SAMD9, POLR2F, ARPP21, BCOR, SMIM8, DDX3X, TAF5, NUP62, CCDC107, SLC38A10, ZNF420, ENOPH1, MPG, NCBP1, CELSR2, SLCO5A1, HBM, APOBEC3C, STIM2, GIGYF2, SNCA, PDCD4, KLHL22, SHARPIN, TIMM13, EIF2S2, TSC2, RRP9, HMGCL, SP110, RAB44, SETDB1, OSER1, LYPLA2, SEC61A1, XPR1, AP1B1, IMMP2L, RASSF4, SLC29A3, TXNIP, MCFD2, ANO8, PCED1A, BIVM, PAFAH1B1, SENP7, P3H1, INO80E, CYTH1, GPBP1, WWC3, CCDC93, QRICH2, DHRS9, PIERCE2, GSR, USP14, LILRA1, TAF9, GNAT2, MAPK14, SLC7A1, CRIPT, CLCN2, GPR12, CDC34, MTMR9, MX1, TBC1D13, HACD1, USP25, CERCAM, PRKCA, AASDHPPT, MBNL2, APAF1, PHPT1, IER3IP1, SCML2, AP3D1, MAPK1, EXOC3, CHD2, FDFT1, CCDC18, TMEM237, BID, TIPRL, SARS2, VPS72, P2RY14, ETV5, C19orf84, CAB39L, SLC6A6, TNIP1, ILKAP, ATL2, TSLIG3B, PECAM1, CBR4, LILRB3, ZNF692, NRBP1, NAF1, CDC7, HNRNPC, TSEN2, PTRH1, ST3GAL1, APIP, SLC39A1, POP5, TCF7L2, IFI44L, IGIP, APOL2, GLCCI1, TUBB1, H2AJ, ANO6, SESN1, COX5A, YIPF2, IFI16, HIPK2, TOX2, EML6, KCNH2, RAB35, MRPL35, ANKRD13D, HBG2, TP53RK, ITGAM, GTF3C4, DENND11, SUMO3, PANK4, PDGFD, CCDC82, MED24, CXXC1, MPZL2, NUTF2, KDM4B, ORAI1, TMEM181, C2CD2L, BRD9, MMAA, MRPL16, DSTN, KIF20B, STK32C, FKBPL, CLIC3, APPL1, ICAM3, ACSBG1, ADAMTS1, HMGCS1, USF3, NADK2, MAP2K5, ANKRD35, ADCY1, PRMT3, RBM33, TRAF7, INF2, TRAPPC6B, PSMA8, PRDX1, CASP3, RSPH1, CD2, HINT1, C17orf58, DENND4A, MTFP1, MANBAL, PFDN1, ASF1B, CCDC124, VCP, WBP4, PNPT1, ANKRD49, FJX1, SSBP4, TRIB2, ZNF654, KIF2C, ZNF84, UBL5, PIR, LHPP, SMCO4, IPMK, DENND2C, CD300E, FUBP3, GPR84, CNFN, CABLES2, COX15, CPED1, CIB2, GP1BA, COX16, CHST11, FAM124B, TRIM24, PTPRM, TMTC4, PHYH, SNRK, CDA, NAT10, CLPB, PIAS2, SEC24D, SERPINF1, SRGAP2C, TPMT, CCDC150, CCDC66, TMEM11, OSBPL9, CLTA, B4GALT4, NFU1, HECTD3, DMAP1, CNR2, IRF3, NUP214, COPS8, GAA, MYO9B, EHD3, U2AF2, ADGRE2, RAB38, NEIL2, SUFU, ING3, MAN1A1, PRCP, WBP1L, IL1R1, PAXBP1, FGFR2, RUFY2, COPA, CCNY, TOPORS, CIMAP3, ZNF782, EXOSC8, OIP5, LEF1, GNAI3, EPS8L2, SAR1B, TSC22D3, NFE2L2, ZNF689, C3orf70, IGFBP2, GPATCH4, STAT2, PIK3IP1, HMGN1, KIF4A, NUDT10, ERCC6, ZNF773, MEX3A, P2RX4, PPP4R2, PES1, SLC50A1, POLR2I, STPG1, SETDB2, ZFPL1, SHB, SASS6, TIMM8A, MNMIP1, OPTN, GNPDA2, POU2F1, GSTK1, PDS5B, FKBP15, BMS1, SIKE1, ANXA6, YRDC, SF3B4, PLPPR2, ZNF616, USP33, IGSF6, GANC, ITGB3BP, GFI1B, SEC61B, TADA1, TRIM44, KCNJ12, ANAPC4, HSD3B7, GBP1, ZNF135, STYX, SLC16A6, HCFC1, SLC39A9, ILDR1, EPHB1, PRSS3, SLC5A10

Column: NIHMS2113445-supplement-9.xlsx-Table_S13_Aging-Unnamed_35
Genes (87): SPIN4, TMSB15B, PHLDB2, EIF1AY, METAP1D, POLD4, GSTM5, UBE2E2, RGMA, YRDC, GFI1B, MAFF, TMEM238, IL6ST, ZNF322, LYPD6B, NBL1, PGM5, HMGN4, PRR4, ATXN7, SOCS3, MYO5A, THAP7, GOLGA8N, SHANK3, EPS8, RPS4Y1, CYP51A1, COL6A2, MPL, ARL5A, BBC3, EGLN2, LTB, EPGN, ASGR1, CDK2AP1, C11orf96, GOLGA8O, JDP2, PDZRN4, CCDC7, SOS1, S100A11, CARHSP1, PRKG1, S100A8, HES4, ID2, AKAP11, DCSTAMP, ZFPM1, APOC2, MS4A1, ARL11, CCM2, TAF1A, SPECC1L, HBA1, CREB5, SERTAD1, GOLGA8M, ZNF580, EPB42, EFNA1, LAIR2, POLR2J2, KLHL11, CLIC2, EIF5AL1, TMEM98, RC3H1, KCNJ8, PLEK2, GAS2, GNG11, CELSR3, RTP4, ACBD7, TAMALIN, RNF212, S100A9, B3GNT8, FAM78B, BCL6, HBM

Column: NIHMS2113445-supplement-9.xlsx-Table_S13_Aging-Unnamed_36
Genes (100): APOM, DNAL1, GPATCH3, ZNF446, GNG11, SPESP1, RAB28, CREB5, LCN2, CYGB, JDP2, MMP28, RPS4Y1, TNIP2, CXCL16, FAS, INO80B, HES1, SH2D3C, ALDOC, BCL6, WDR76, SYTL3, LDB1, MEI4, ANXA3, PPP1R16B, CCDC180, HDAC10, RGS1, FUT1, CHKB, FIGN, CRYM, GK, LRCH2, ZFY, COX16, SYNE3, MYBL2, EPDR1, USP9Y, SLCO5A1, PDE3B, POLRMT, IQCC, RNF212, ZP3, CDKN1A, SNX15, EIF1AY, TCF15, LENG1, TUBG1, DNAJA4, PORCN, RASSF8, HEYL, KDM5D, KIFC3, NEU4, ZNF441, MRPL12, NPHP1, SLC25A27, ACVR1B, KANK2, S100A9, TNFRSF21, FBXO21, NKG7, OSBPL10, PILRA, ADM, SLC31A2, MPV17L2, RELL1, TEX264, TRPT1, UTY, DZIP1, CIMAP1B, EGLN2, DNAJC28, HES4, IFIT1, CLN6, SSTR2, CYTH4, COL18A1, UBE2E2, ZNF727, METRN, TMEM238, CYP51A1, RFFL, ACP5, EPCAM, TM4SF1, PDZK1IP1
